Paper: PMC7519902
Gene lists read by software from the paper's tables and supplementary files (Rummagene). Names were converted to human gene symbols, whatever the organism studied; row order is not kept.

Column: 439_2020_2188_MOESM1_ESM.docx-0-A2ML1
Caption: Supplementary file1 (DOCX 19 kb)
Genes (46): AARS2 ABCA1 ABCB1 ABCC6 ABCC9 ABCG1 ABCG5 ABCG8 ACAD9 ACADVL ACTA1 ACTA2 ACTC1 ACTN2 ACVR1 ACVR2B ACVRL1 ADAMTS2 ADAMTSL4 AGK AGL AGPAT2 AKAP9 AKT1 AKT2 ALMS1 ALPK3 MCTP2 MED12 MED13L MEF2A MEF2C MFAP5 MIB1 MLYCD MRPL3 MRPL44 MRPS14 MRPS22 MT-ND1 MT-ND5 MT-ND6 MTM1 MTO1 MTTP TK2

Column: 439_2020_2188_MOESM1_ESM.docx-0-AMPD1
Caption: Supplementary file1 (DOCX 19 kb)
Genes (55): ANGPTL3 ANK2 ANK3 ANKRD1 ANO5 APOA1 APOA4 APOA5 APOB APOC2 APOC3 APOE ASPH ATP5F1E ATP7A ATPAF2 B3GAT3 B4GALT7 BAG3 BLK BMP10 BMPR1A BMPR1B BMPR2 BRAF BSCL2 C10orf71 CAVIN4 MYBPC3 MYBPHL MYH11 MYH6 MYH7 MYL2 MYL3 MYL4 MYLIP MYLK MYLK2 MYO6 MYOM1 MYOT MYOZ2 MYPN NDUFB11 NEBL NEUROD1 NEUROG3 NEXN NF1 NKX2-5 NKX2-6 NNT NODAL NONO

Column: 439_2020_2188_MOESM1_ESM.docx-0-CACNA1C
Caption: Supplementary file1 (DOCX 19 kb)
Genes (57): CACNA1D CACNA2D1 CACNB2 CALM1 CALM2 CALM3 CALR CALR3 CAP2 CASQ2 CASZ1 CAV1 CAV3 CAVIN1 CAVIN4 CBL CBS CDC42 CDH2 CEL CETP CFC1 CH25H CHD7 CHRM2 CHST14 CIDEC CITED2 NOS1AP NOTCH1 NOTCH2 NOTCH3 NPC1L1 NPHP4 NPPA NRAP NRAS OBSCN OPA3 PAX4 PCCA PCCB PCDH15 PCSK9 PDGFRA PDHA1 PDLIM3 PDX1 PERP PHKA1 PITX2 PKD2 PKP2 PKP4 PLEKHM2 PLIN1 PLN

Column: 439_2020_2188_MOESM1_ESM.docx-0-COA5
Caption: Supplementary file1 (DOCX 19 kb)
Genes (57): COA6 COL1A1 COL1A2 COL3A1 COL5A1 COL5A2 COL7A1 COQ2 COX15 COX6B1 CPT2 CREB3L3 CREBBP CRELD1 CRYAB CSRP3 CTF1 CTNNA1 CTNNA3 CTNNB1 CYP2D6 CYP3A4 CYP3A5 DES DLD DMD DNAJC19 DNM1L PLOD1 PLTP PMM2 PNPLA2 PPARA PPARG PPCS PPP1CB PPP1R13L PRDM16 PRKAG2 PRKAR1A PRKG1 PSEN1 PSEN2 PTF1A PTPN11 PYGM QRSL1 RAF1 RANGRF RASA1 RASA2 RBCK1 RBM20 RBM24 RFX6 RIT1 RMND1

Column: 439_2020_2188_MOESM1_ESM.docx-0-DOLK
Caption: Supplementary file1 (DOCX 19 kb)
Genes (55): DPM3 DPP6 DSC2 DSG2 DSP DTNA DYSF EEF1A2 EFEMP2 EHMT1 EIF2AK3 EIF2AK4 ELAC2 ELN EMD ENG EP300 EPG5 EPHB4 ETFA ETFB ETFDH EVC EYA4 FAH FBN1 FBN2 FBXO32 RRAD RRAS RRAS2 RYR1 RYR2 SALL4 SAR1B SCARB1 SCN10A SCN1B SCN2B SCN3B SCN4B SCN5A SCO1 SCO2 SDHA SELENON SEMA3A SGCA SGCB SGCD SGCG SHOC2 SKI SLC22A5 SLC22A8

Column: 439_2020_2188_MOESM1_ESM.docx-0-FGA
Caption: Supplementary file1 (DOCX 19 kb)
Genes (55): FGF12 FHL1 FHL2 FHOD3 FKBP14 FKRP FKTN FLNA FLNC FOXC1 FOXD4 FOXE3 FOXF1 FOXH1 FOXP1 FOXP3 FOXRED1 FXN GAA GATA4 GATA5 GATA6 GATAD1 GATC GBE1 GCK GCKR GDF1 SLC25A3 SLC25A4 SLC25A40 SLC2A10 SLC2A2 SLC39A13 SLC4A3 SLCO1B1 SLMAP SMAD1 SMAD2 SMAD3 SMAD4 SMAD6 SMAD9 SNTA1 SOS1 SOS2 SPEG SPRED1 SPRY1 SREBF2 SURF1 SYNE1 SYNE2 SYNGAP1 TAB2

Column: 439_2020_2188_MOESM1_ESM.docx-0-GDF2
Caption: Supplementary file1 (DOCX 19 kb)
Genes (56): CRIPTO GFM1 GJA1 GJA5 GLA GLB1 GLIS3 GNPTAB GPD1 GPD1L GPIHBP1 GREM2 GSK3B GUSB HADHA HAND1 HAND2 HCN4 HFE HNF1A HNF1B HNF4A HRAS HSPB8 IDH2 IER3IP1 ILK INS INSIG2 TBC1D4 TBX1 TBX20 TBX3 TBX5 TCAP TECRL TFAP2B TGFB2 TGFB3 TGFBR1 TGFBR2 TJP1 TMEM175 TMEM43 TMEM70 TMOD1 TMPO TNNC1 TNNI3 TNNI3K TNNT2 TOPBP1 TOR1AIP1 TPM1 TRDN TRIB1

Column: 439_2020_2188_MOESM1_ESM.docx-0-INSR
Caption: Supplementary file1 (DOCX 19 kb)
Genes (50): CCN4 IRX3 IRX4 ISL1 ISM2 JAG1 JARID2 JPH2 JUP KANSL1 KAT6B KCNA5 KCND2 KCND3 KCNE1 KCNE2 KCNE3 KCNE5 KCNH2 KCNJ11 KCNJ2 KCNJ5 KCNJ8 KCNK17 KCNK3 KCNQ1 KLF10 KLF11 KLHL24 TRIM54 TRIM63 TRPM4 TSFM TTN TTR TXNRD2 UPF3B VARS2 VCL VPS13A WFS1 WT1 XK ZBTB17 ZDHHC9 ZFHX3 ZFPM2 ZHX3 ZIC3 ZMPSTE24

Column: 439_2020_2188_MOESM1_ESM.docx-0-KMT2D
Caption: Supplementary file1 (DOCX 19 kb)
Genes (28): KRAS LAMA2 LAMA4 LAMP2 LCAT LDB3 LDLR LDLRAP1 LEFTY2 LEMD2 LEP LIAS LIPA LIPC LMF1 LMNA LMOD2 LOX LPA LPL LRP6 LRRC10 LTBP2 LTBP3 LZTR1 MAP2K1 MAP2K2 MAP3K8
